Paper: PMC5472600
Gene lists read by software from the paper's tables and supplementary files (Rummagene). Names were converted to human gene symbols, whatever the organism studied; row order is not kept.

Column: 41598_2017_3874_MOESM5_ESM.xlsx-926genes-cluster
Caption: the H3K4me3 and H3K27me3 values and obtained six clusters by hierarchical clustering analysis (Table **S4**)  Table S4
Genes (5): C2 C3 C4A C5 C6

Column: 41598_2017_3874_MOESM3_ESM.xlsx-7clusters-cluster
Caption: and Cd73_NCs and obtained seven clusters, which were designated C1–C7 (Fig. 3A and Table **S2**)  Table S2
Genes (6): C2 C3 C4A C5 C6 C7

Column: 41598_2017_3874_MOESM4_ESM.xlsx-C1_IPA-Symbol
Caption: genes in each cluster to an ontology analysis to examine the gene classification (Table **S3**)  Table S3
Genes (223): AAAS ACAA2 ACADL ACSL5 ADK ANLN ANXA5 ARHGAP11A ARHGAP19 ASF1B ASPM ASRGL1 ATP1A1 ATP1B3 AURKA AURKB BARD1 BCCIP BCL2 BRCA1 BRIP1 BUB1 CCDC34 CCHCR1 CCNA2 CCNF CDC7 CDCA3 CDCA7 CDCA7L CDCA8 CDKN3 CDON CDR2 CENPE CENPK CENPL CENPN CENPP CENPQ CEP55 CHAF1B CHEK1 CHST11 CKAP2L CKS1B CKS2 CLDN12 CLIC1 CLIC4 COL4A5 CRYM CRYZ CSRP2 CYP20A1 CYP2J2 CYP39A1 DARS1 DEK DENND1A DEPDC1B DHFR DLGAP3 DSEL DTL DTYMK DUT E2F1 E2F7 E2F8 ECT2 EEF1D ELOVL5 EPDR1 EPHA3 ESCO2 EXO1 FANCD2 FEN1 FGF19 FIGNL1 FOXM1 GALNT10 GAS2L3 GBE1 GINS1 GINS3 GLRB GMNN GNAI2 GPSM2 H1-10 H2AX H2BC15 H3C10 H3C13 H4C11 H4C12 HELLS ID1 ID3 INCENP ITGAV ITGB5 JPH1 KCNK1 KDELR2 KIF11 KIF15 KIF20A KIF22 KLF13 KNL1 LAMA1 LONRF3 LSAMP LSM2 MAD2L1 MASTL MCM4 MCM5 MCM6 ME3 MET METRN MMP15 MNS1 MTAP MTHFD1 MYB NASP NCAPD2 NCAPG2 NDC80 NDE1 NEDD1 NEK8 NKD1 NOTCH2 NSL1 NUF2 NUP37 NUSAP1 NXT1 OIP5 ORMDL2 PA2G4 PAWR PCNA PDGFC PDLIM5 PDZRN3 PGK1 PLAGL1 PLK1 PLK4 PLOD1 PLOD2 POLG PPIA PPIL1 PPP1R14C PPRC1 PRDX1 PRDX6 PRKCH PRKCI PTPRZ1 RAD51 RAD51AP1 RAN RARB RBBP8 RBL1 RECQL4 REST RFC4 RHOG RHOQ RHPN2 RNASEH2B RNF144B ROR1 RPN2 RRAS2 RRM1 SAE1 SAT1 SDC1 SEMA5A SIPA1L1 SLC16A1 SLC16A2 SLC16A3 SLC1A4 SLC30A10 SMC2 SNTB1 SOX13 SPC25 SPON1 SPRY1 STK17B SYPL1 TACC3 TCF19 TMEM123 TMEM165 TNFAIP8 TOPBP1 TRIM59 TRIP13 TSPAN15 TTC23 TTK TULP3 UST VAMP3 VIM WDHD1 WDR76 YAP1 ZNF367

Column: 41598_2017_3874_MOESM4_ESM.xlsx-C2_IPA-Symbol
Caption: genes in each cluster to an ontology analysis to examine the gene classification (Table **S3**)  Table S3
Genes (83): ADAMTS1 CA2 CASKIN2 CDC14A CDCA2 CDH11 CDH2 CDKN2C CKB CKLF CXCR4 DBF4 DBI DKK3 DNAJC9 DTX4 DUSP6 ENO1 ERF ETV1 FGF9 FZD5 GAS1 GCAT GLI3 GLUL GPR37 GRID2 H2AZ1 H3C1 H3C12 H3C4 H3C6 H3C7 H4C1 H4C14 H4C15 H4C16 HES5 HEY2 HMGB2 ITGB8 KDR KIF18A KLF6 KNTC1 LMNB1 MCM2 MCM7 NLGN1 NRARP NRP1 PDE3B PFN2 PLPP3 PRR11 PTBP1 RANBP1 RHBDL3 SLC2A1 SLC35F1 SLITRK2 SMC4 SORCS1 SOX8 SPRED1 SRD5A1 STT3A SYT11 TGFB2 TMPO TMTC2 TTYH1 UNG USP1 UTP14C VSX2 WEE1 WWTR1 ZFP36L2 ZHX2 ZRANB3 ZWILCH

Column: 41598_2017_3874_MOESM4_ESM.xlsx-C3_IPA-Symbol
Caption: genes in each cluster to an ontology analysis to examine the gene classification (Table **S3**)  Table S3
Genes (26): CCND1 CDH20 COL2A1 CTDSP1 DUSP16 FJX1 FZD1 FZD7 GLI2 GPC6 HES1 ID2 IRS1 LFNG LHX2 LRRTM1 NFIA PLXNC1 POU3F2 SOX2 SOX9 STC2 TMEM132E TPBG ZFP36L1 ZIC1

Column: 41598_2017_3874_MOESM4_ESM.xlsx-C4_IPA-Symbol
Caption: genes in each cluster to an ontology analysis to examine the gene classification (Table **S3**)  Table S3
Genes (117): ACOT11 ADA ADAM12 ANXA2 APOD ARPC1B ASS1 AXL BCAM C1QTNF6 CASP7 CASP8 CAVIN3 CDC42EP1 CHRDL1 CHST3 COL18A1 COL9A2 COL9A3 CRABP2 CXCL16 CYBA DAPP1 DCBLD2 DGKZ DOCK1 EGFL7 ELN EMILIN1 ENTPD2 ERBB2 EVC FANCA FANCI FAT1 FBLN1 FGFR1 FKBP10 FN1 FOXJ1 GJC1 GLTP GPX3 HAPLN3 HEYL HOPX HROB IDE IFI30 IFITM2 INSL6 ITGA5 ITGA9 KCNN4 KIAA1217 KRT15 KRT19 LGALS1 LSR MARVELD1 MCM10 MFGE8 MKI67 MYBL2 MYH14 NCALD NHERF1 NWD1 OAF PBXIP1 PDE2A PDLIM4 PEMT PHGDH PIR PKN3 PLCE1 PLP2 POLE PON3 RBM20 RBP1 RBP7 RCN3 RHOJ RIN3 RNASET2 SARDH SCARA3 SELENBP1 SEMA3B SH2D3C SH3D19 SLC12A4 SLC12A7 SLC29A1 SLC2A4 SLC43A3 SORBS3 SPATA13 STEAP3 SULF1 TCIRG1 TF TGM2 TIMP3 TMEM37 TMPRSS5 TNNI3 TOX2 TPPP3 TRIP6 TRPM4 TUBB6 VANGL1 WDR62 WIPF1

Column: 41598_2017_3874_MOESM4_ESM.xlsx-C5_IPA-Symbol
Caption: genes in each cluster to an ontology analysis to examine the gene classification (Table **S3**)  Table S3
Genes (260): ABCG2 ACOT2 ADAM11 ADAM23 ADSS2 ALDH1A1 ALG8 ANXA6 ARHGAP18 ARHGEF10 ARHGEF3 ARSB ATAD2 ATIC B2M B3GALNT1 BAG2 BAK1 BCL2L12 BIRC5 BOLA3 BUB1B CAST CCNB1 CCNB2 CCNE1 CD44 CD9 CDC20 CDC25C CDC6 CDCA5 CDK2 CDT1 CENPA CENPF CENPI CENPM CHAF1A CHEK2 CKAP2 CLRN1 CLSPN CLXN CMTM3 CNP CNTN6 COBL COL23A1 COL9A1 COX4I2 COXFA4L2 CP CREB5 CSF1 CSRP1 CTH CTSC CYP7B1 DAPL1 DDIT4L DDOST DENND2B DPYD DSN1 DTX3L DZIP1L EDNRB EFEMP2 EFHD2 EHD2 EIF4EBP1 ELOVL1 EME1 EMILIN2 ERCC6L ESPL1 ETV5 EVC2 FADS3 FAH FKBP9 FSTL1 FUCA2 GALK1 GALM GCA GEMIN6 GGH GINS2 GLIPR2 GM2A GNG11 GOLM1 GPC4 GPX7 GREB1 GSTK1 GSTM3 GSTM5 GTSE1 HADH HASPIN HMMR IFIT2 IGFBP4 IL1RAP IMPA2 IMPDH2 IQGAP2 IQGAP3 ITGA2 ITGA6 ITGB1 ITM2A KCNJ10 KIF23 KIF2C KIFC1 KIT KYAT3 LAMB2 LBR LITAF LRRC42 LYPD6 MANBA MANSC1 MCM3 MDK MEGF10 MELK MEST MGLL MND1 MSN MTHFD1L MXD3 MYADM NDRG2 NEIL3 NFATC4 NINJ1 NME2 NMRAL1 NPL NRCAM NTHL1 OMG OSBPL3 PACSIN3 PARP9 PARVA PBK PCSK5 PDK3 PDLIM1 PDPN PHLDA3 PIF1 PKMYT1 PKP4 PLAT PLCH1 PLEKHF1 PLEKHG1 PLSCR1 PLSCR4 PMM1 POLA1 POLD1 POLD2 POLE2 PON2 POPDC3 PPIC PPM1M PRC1 PRDM5 PRDX4 PRELID2 PRELP PROS1 PRPS2 PRSS23 PSRC1 PTGFRN PTN PTTG1 RAB13 RAD54L RBM43 RCC1 RDM1 RNF26 RPA2 RRH RRM2 SACK1D SASH1 SDF2L1 SEMA3E SEMA4D SGO1 SH3PXD2B SHCBP1 SHMT1 SIAE SIVA1 SIX5 SKP2 SLC1A3 SLC25A24 SLC27A6 SLC38A3 SLC39A1 SLC4A4 SLC7A2 SMTN SNX7 SORBS2 SPAG5 SPARC SPC24 SRI ST6GALNAC3 STARD5 STIL SUCLG2 SYDE1 SYNGR2 TAGLN2 TANC1 TBC1D1 TBC1D8B TIMM8A TJP2 TK1 TMEM164 TNFAIP6 TNS3 TOM1L1 TOP2A TOR3A TPX2 TRAIP TRIM21 TROAP TRPM3 TSHR TSPAN14 TSPO TYMS UBE2C UBE2T UHRF1 VAMP8 VRK2 XKR5 ZDHHC15

Column: 41598_2017_3874_MOESM4_ESM.xlsx-C6_IPA-Symbol
Caption: genes in each cluster to an ontology analysis to examine the gene classification (Table **S3**)  Table S3
Genes (9): CYP26A1 DIO3 FOXD1 FOXD2 GRB10 IRX3 LTBP4 SOX3 WNT7B

Column: 41598_2017_3874_MOESM4_ESM.xlsx-C7_IPA-Symbol
Caption: genes in each cluster to an ontology analysis to examine the gene classification (Table **S3**)  Table S3
Genes (71): ADRA1D ANXA11 ARHGEF19 ARID5A ATOH8 BMP3 CADPS2 CBR3 CCN1 CELSR1 COL4A1 COL5A1 CREG2 CYP1B1 DAB1 DEGS1 EFNA1 EGLN3 ENPP2 EPHB1 EPHB4 ESPN ETV4 EYA4 FXYD1 FXYD3 FXYD7 GLI1 GPC3 GPRC5C GYG1 HHIP IRF1 IRX6 ISOC1 ITPKA KBTBD11 LGI4 LIPG LOXL3 MCAM NGFR NOTCH3 NPY NR2E1 PARD3B PDIA5 PLD2 PLS3 PLTP PMP22 POPDC1 PPP1R1B PRIMA1 RAB20 RACGAP1 RHOC RLBP1 RNASET2 SEMA5B SERPINE2 SFRP1 SFRP2 SHC3 SPRY4 TCF7L2 TMEM63A TP53I13 TST TYRO3 USP44

Column: 41598_2017_3874_MOESM6_ESM.xlsx-C1_IPA-Symbol
Caption: detected a high frequency of transcription factors in the C1 and C3 clusters (Table **S5**)  Table S5
Genes (39): ASCL1 CFL1 DDR1 DLL1 EFNA5 EFNB2 FAU FBXW7 FKBP3 FLRT2 GALNT13 GPM6A H4C9 KHDRBS3 LMO4 MAB21L2 MAF MYC NOVA1 NR2F1 PCDH10 PTPN12 QKI RND2 RPL35 RPL7 RPS11 SEMA6A SIX3 STT3B TBX2 TCF4 TGIF1 TLE1 TOX TOX3 TUBB TXNDC12 YWHAQ

Column: 41598_2017_3874_MOESM6_ESM.xlsx-C2_IPA-Symbol
Caption: detected a high frequency of transcription factors in the C1 and C3 clusters (Table **S5**)  Table S5
Genes (201): ADHFE1 ANKRD49 AP3M1 APBA2 APEX1 APIP ARF4 ARHGDIA ARL4C ARMC10 BANF1 BTF3 CDC42EP4 CDC42SE1 CDC42SE2 CDK4 CDV3 CNN3 COL11A1 CORO1C CRIM1 CROT CTPS1 CUTA DGKA DPH5 DPYSL2 DUS4L DUSP10 EEF1B2 EEF1G EGR1 EIF3I ELOVL6 EMG1 ERH EXOSC8 FBL FCF1 FKBP14 FKBP7 FLNA FOS FOXN2 FSCN1 FUT8 GADD45G GDI2 GNAI3 GNG5 GNL3 GRIA4 GTF2H5 H2AJ HDDC3 HDGF HES6 HINT1 HLF HS3ST5 HSPA2 HSPE1 HUNK ID4 JPT1 LAPTM4A LASP1 LGR4 LRRC4C LSM3 LTA4H MAOA MAPK14 MBOAT2 MMP14 MOAP1 MOCS2 MRPL13 MRPL36 MRPL52 MRPS16 MRPS18C MRTO4 MYL6 NACA NCK2 NEDD8 NELL2 NFIB NPC2 NUDCD2 NUDT19 NUDT4 NUDT5 NUDT9 ODC1 PARP8 PDCD6 PDIA3 PFKP PGAM1 PIGF PIGX PIM1 PIP4P2 PIP5K1B PKIA PKNOX2 PLEKHO1 PNRC2 POGLUT2 POLR2H POMP PPIL3 PPP1R14B PRELID1 PRKAR2B PRKG1 PTCHD1 QSOX1 RAC1 RACK1 RAP2B RCC2 RECK RGS2 RHBDF1 RHOB RNF130 RPAIN RPL12 RPL14 RPL15 RPL17 RPL18 RPL23 RPL24 RPL27A RPL28 RPL30 RPL31 RPL35A RPL36AL RPL37 RPL39 RPL41 RPL8 RPL9 RPLP2 RPS12 RPS13 RPS18 RPS20 RPS21 RPS25 RPS27A RPS27L RPS6 RRAS RRP15 RRS1 RTN4 RWDD1 SEC61G SETD7 SF3B5 SLC20A2 SLC41A1 SMAD3 SMARCD3 SMOX SNRPD1 SNRPD2 SNX5 SRGAP3 SSNA1 ST8SIA2 TEAD1 TENT5C TGIF2 THUMPD3 THYN1 TIMM23 TMED5 TMEM43 TMEM65 TNFRSF12A TSPAN3 TSPAN4 TUBD1 TXN TXNDC17 UBE2E1 UNC5C UROS VSTM2A WDR83OS WIPI1 XRCC6 ZNF277 ZNF467

Column: 41598_2017_3874_MOESM6_ESM.xlsx-C3_IPA-Symbol
Caption: detected a high frequency of transcription factors in the C1 and C3 clusters (Table **S5**)  Table S5
Genes (13): BCAN FLT1 HMX1 LEF1 MKX NEUROG2 NPAS3 OLIG2 PAX6 PDGFRA SOX1 TBX3 TRADD

Column: 41598_2017_3874_MOESM6_ESM.xlsx-C4_IPA-Symbol
Caption: detected a high frequency of transcription factors in the C1 and C3 clusters (Table **S5**)  Table S5
Genes (40): ABHD2 ACBD6 ADAMTS18 ADCY5 ADM ASPNAT CACNG4 CD151 CNIH3 COL8A2 DPY19L3 DRD4 EPAS1 EPHA4 FBXO2 FBXO44 GRWD1 IER5L KCNQ4 KDELR3 MAPT MPP2 MPST MYO1B NAB2 NPM3 NPTX1 P2RX4 PRR15 PSTPIP2 RAB33B RAVER2 SHKBP1 SORL1 SPHK1 SULF2 TAP2 TPM3 TTC32 ZYX

Column: 41598_2017_3874_MOESM6_ESM.xlsx-C5_IPA-Symbol
Caption: detected a high frequency of transcription factors in the C1 and C3 clusters (Table **S5**)  Table S5
Genes (190): ABCB9 ABLIM2 ACOT9 ACY3 ADAM15 ADAMTS16 ADI1 AFAP1L1 AGT ALDH2 ANGPTL2 ANKS4B ANXA4 APCDD1 ARL5C ARVCF ASB4 ASPHD2 ATP1A2 ATP6V1E2 B3GALT1 BAG3 BAZ1A BCAR1 BDH1 BDH2 BEGAIN C1QTNF5 CA12 CAPN5 CDH3 CHN2 CHPT1 CLDN1 CMTM7 COL1A1 COL6A1 COL8A1 COPZ2 COX6B2 CPXM2 CPZ CREB3L4 CRYAB CRYBB1 CTHRC1 CTNNBIP1 CTNND2 CTSH CTSZ DCLK1 DCT DCXR DLEU7 DTX1 DUSP3 DZIP1 EEF2K EFHD1 EGFL6 EGFL8 EGFR EMID1 EML2 ENTPD5 EPHX1 ETHE1 EYA2 FCER1G FGL2 FKBP11 FNBP1 FSD1 G0S2 GCNT1 GCNT2 GDF1 GDPD2 GGT1 GHRH GMPPA GNG7 GNG8 GPNMB GPR153 GRAMD2B GRB14 GSTM1 GSTM2 GUSB GYPC HEBP1 HIP1 HS1BP3 HTRA3 IDUA IFI35 IL17RC IL17RD IL1R1 IRAK2 JOSD2 KCNJ11 KCTD14 KREMEN1 KSR1 LAIR1 LDHB LDLRAD3 LGALS12 LINGO1 LMNA LTBP1 LYNX1 MAST4 MCCC2 MERTK MGST1 MICAL1 MLANA MRPL33 NID1 NLGN3 NME4 NMU NOTCH1 OAS2 OCIAD2 PDGFRB PEPD PHYH PLCB3 PLD1 PMCH PRMT3 PTGDS PTRH1 PXDN PYCARD RAB17 RAP1GAP RARRES2 RGS19 RGS3 RGS8 RIN2 RSPH1 S100A1 S100A10 S100A13 S100A16 SELENBP1 SELENOP SEMA4A SERPINF1 SLC13A5 SLC15A2 SLC24A5 SLC44A5 SLC6A11 SMYD2 SPON2 ST7 STMN4 STON2 SYNPR TEAD2 TEKT1 TFPI THBS1 TIAM1 TLCD4 TLR3 TMBIM1 TMC7 TMEM44 TMEM51 TNFRSF19 TPCN2 TRIM16 TRPM1 TTR TYR USH1C VCAM1 VKORC1 WDSUB1 WFDC2 ZMYND15 ZNF502

Column: 41598_2017_3874_MOESM6_ESM.xlsx-C6_IPA-Symbol
Caption: detected a high frequency of transcription factors in the C1 and C3 clusters (Table **S5**)  Table S5
Genes (364): ABAT ABCA8 ACYP2 ADAM22 ADAMTS19 ADAMTS7 AGPAT2 AGPAT4 AKR1B1 ALDH5A1 ALDH7A1 ALDOC ALG14 ALG3 ANTXR1 AP1S1 AP1S3 APOE APRT ARHGAP21 ARSK ASPH ASTN1 ATOX1 ATP6V0E1 B3GNT5 B4GALT5 B4GALT6 BCAP29 BCHE BCKDHB BEX4 BID BMP1 BMPR1B BOC BOK C19orf53 C1QBP C21orf91 CA14 CA3 CACNA2D2 CAPN2 CAPNS1 CARHSP1 CASP6 CAT CAV1 CCDC102A CCDC122 CCDC124 CCN2 CD1D CDC25B CDH10 CHAC2 CHRNA4 CHST10 CHURC1 CNDP2 CNTNAP2 COL4A2 COL5A2 COMT COQ10B COTL1 COX18 CPT1C CRAT CRIP1 CYP4V2 DAP DCLK2 DCTD DDAH1 DDT DDX39A DERA DGKB DHRS1 DHRS4 DHX32 DIRAS2 DNAJC15 DOK1 DPYSL4 DTD1 DTNBP1 ECE2 ECH1 EEIG2 EFEMP1 EFNA4 EFNB1 ELK3 EMB EMD EPHA2 EPHB2 EPHB3 EPS15 ETS2 EXOSC3 EXOSC6 EXOSC9 F2R FBXO10 FBXO16 FEZ1 FGF13 FGFRL1 FHL1 FLRT3 FRMD4A FRMPD1 FXYD6 FZD6 GAPDH GBP6 GCSH GFER GHR GJA1 GLB1 GMDS GNA12 GNG10 GNG12 GPATCH4 GPC1 GPM6B GPR19 GPRC5B GPX1 GRIA2 GRN GSTM4 GSTO1 GUCY1A1 GUCY1B1 HDDC2 HIP1R HS6ST2 HSD17B10 HSD17B11 HSD17B12 IAH1 IFNAR2 IGFBP2 IGSF3 IL10RB IL4R IMMP2L JAM3 KCNH7 KCTD17 KICS2 KIF7 KLF15 KLHL13 KLHL5 KRTCAP2 LDAF1 LDB2 LHFPL2 LIPA LRIG3 LRRC4B LRRN1 LSM5 LUZP2 LY96 LYPLAL1 MANBAL MAPRE1 MDFIC MED21 MESD METTL1 MFAP2 MFSD1 MIF MITD1 MPZL1 MRAS MRM1 MRPS10 MRPS25 MTA3 MTTP MYO6 NAT1 NCAM1 NDUFA3 NDUFC1 NDUFC2 NIPSNAP1 NME1 NMI NMRK1 NNAT NOPCHAP1 NPM1 NQO2 NT5C NT5DC1 NTN4 NUDT1 NUDT16 OPN3 OSBPL1A OSTF1 PABIR2 PAG1 PALLD PAM PBX4 PCCA PCDH18 PCYT1B PDE10A PDE1C PDE4B PDGFRL PDIA6 PDK1 PEBP1 PECR PER2 PHLDA1 PITRM1 PLA2G12A PLK3 PNPLA2 POLR2F POP1 PPP1R16B PPP1R1A PRELID3A PRKCQ PRRG1 PSAT1 PTP4A2 PTPRA PTPRF PTPRU PTX3 PUS1 PXMP4 PYCR2 QPCT RAB31 RALB RASL11B RASSF2 RASSF4 RBM3 RBMS2 RCBTB2 RCN1 RCN2 RDH5 REEP5 REXO2 RFK RFTN2 RGL1 RGMA RGS16 RIDA RNF135 RNF7 RPIA RPL10 RPL11 RPL13 RPL26 RPL37A RPL38 RPL6 RPS10 RPS15 RPS16 RPS19 RPS26 RPS29 RPS4Y1 RPS5 RPS6KA4 RPSA RSU1 SCHIP1 SCRN1 SDAD1 SDCBP SEC11A SELENOM SERINC2 SERPINH1 SFXN1 SH3BGRL SIL1 SLC16A13 SLC16A14 SLC2A12 SLC2A3 SLC35B2 SLC6A1 SLC9A9 SMO SMOC1 SNAI2 SNRPB2 SNRPF SORCS2 SOSTDC1 SOX6 SPATA6 SPECC1 SPTLC1 SRC SRM ST8SIA5 STAT5B STK10 STOML2 STX4 STXBP6 SUCLA2 SUMF1 SVBP TCEAL8 TCF3 TFDP2 TIMP2 TKT TMCO1 TMED3 TMED9 TMEFF2 TMEM121 TMEM14A TMEM14C TMEM160 TMEM178A TMEM185B TMEM98 TNFRSF21 TPST2 TSC22D4 TSPAN12 TSPAN6 TTC9 TWF2 TXNRD1 UACA UBE2E2 XRCC5 YIPF1 ZMAT5 ZMPSTE24 ZNF22 ZNF239
